Source: Rummagene, which extracts columns of genes from supplementary tables. Genes are given as human symbols even where the study used another organism, and not in the table's order.

Genes (859): FOXM1 HS3ST3B1 ARID3A CDC6 FMO4 AMDHD1 MISP CYP4V2 DLGAP5 SULT1B1 CYP8B1 GREM2 CAPG KPNA2 LCAT RASGEF1A CKS2 GINS2 UGT2B15 PLIN1 ARHGAP11A CCNB1 CCNA2 ZNF239 CFH SPAG5 MT1X RBP4 MTHFD1 RAMP1 TFAP2A HAO1 PAPPA2 GABRA3 CES1 KIF20A CYP2C9 ASGR1 APOA2 HLF TMEM100 PCLO MCM8 AMACR RNASE4 ACSS3 MGST1 LAPTM4B ALDH2 PLGLB2 IGF2BP2 BLM GNAO1 PEBP4 CFHR3 STOX1 RNASEH2A FMO2 CXCL5 SAA4 SALL2 AQP9 ITIH3 EXPH5 CYP2E1 APOH CD24 PFKFB1 QDPR UGT1A3 ST3GAL6 TMED3 VSTM2L F11 HJV CENPL ACSM2A FAM133A CPS1 BOK C6 MEP1A MTFR2 CENPI NEIL3 HMGA1 ECM2 DAO SLC28A1 CDKN3 DEPDC1B SRD5A2 NUGGC GPRIN1 PROC NRSN2 KCND3 EVA1A LHX3 TOP2A SAA2 CDT1 F9 SLC16A3 HMGCS2 PAH ASPDH FRAS1 MTCL1 APOC1 MT1A CLSPN APOA5 GPX3 TRIM71 F13B EMCN SERPINA4 KRT19 SLC13A3 CENPO TMPRSS6 CLEC2L CDCA3 ALDH6A1 STARD5 ARHGAP11B SEMA3E LDHD SULT2A1 EPHX1 LYPD6 CYP1A1 HMMR SERPINF1 UGT2B7 SKA1 CDC25C APOA1 SLCO4C1 STMN1 SGO1 CDKN2C ASGR2 IQGAP3 HASPIN SORD ZIC5 BRIP1 CCNF PTTG1 TFF2 C1S MAGEA3 SLC38A3 BUB1B SERPINA10 FMO1 SERPINC1 CYP1A2 MCM10 RCL1 ALPL SLCO2A1 ADHFE1 ADH1C GADD45B FST CLDN2 AZGP1 ASF1B UBD CYP4F3 VEGFB PAQR5 CTSE CTSV DNASE1L3 RTKN2 FXYD3 RGN F7 ACSL6 SLFN13 SGPP2 ANG BEX2 SHH DUSP9 EZH2 DNMT1 CENPK CFHR2 PYCR1 CYP27A1 MMS22L PFKFB4 AGXT2 PRIM1 CYP2C8 ARNT2 RAMP3 WDR62 CDC45 FBP1 PKLR UPB1 FBLN5 MAGEA12 ZNF681 CDK1 DPYS KIF18B PROZ BRCA1 VWF MMP9 ETNPPL CDC25A RHOB HPR INSIG1 UBE2C SLC1A5 AGXT FCN3 FABP4 E2F8 LRRC1 C8B CENPM TRAIP TRPM8 RIBC2 SORBS2 FMO5 NEURL3 SMPDL3B PTCHD4 ZNF648 KIF2C GNMT VIL1 MYRIP UBE2T MCM6 MASP2 F12 ZNF711 SLC10A1 E2F1 PGLYRP2 CYP3A4 MT2A SHCBP1 WNK2 TFR2 CFHR5 PRSS16 FEN1 NECAB2 RIPPLY1 LAMA2 C6orf132 ZNF28 GADD45G AADAC ALDH4A1 SHMT1 CENPA CENPE FANCG ADRB2 DSG2 KIFC1 NRM HSD17B4 DHODH GHR SPHK1 CCL14 FTCD C3 SPP2 AMBP CHML C3orf52 ACOX2 GYS2 SLC22A25 AFP DEFB132 CNDP1 SYBU GABARAPL1 CHEK1 MKI67 HSD11B1 NUSAP1 TTK ZNF320 MYEF2 GTSE1 CDO1 NLRP6 KIF4A CDKN2A ORC6 IGF2BP3 TEDC2 NR1I2 OGN TSC22D3 G6PD RTP3 STK26 RANBP3L LIPC PBK HAGH CLGN TRAM1L1 SLC27A2 TBX3 GPM6A PNCK RNF125 RDM1 TK1 ACKR5 PLBD1 MACIR PITX1 CTH MOGAT2 DDIAS NEB C8G FGB NDC80 ITIH1 MBL2 BCO2 ECT2 IGSF1 AURKB SGO2 TICRR TTR SLC46A3 KIF11 PDK4 SMC1B KCTD17 ILDR1 APLNR CTNND2 ANO1 TPRG1 GALNT16 SAA1 ABCB11 TMEM176B CFHR4 UGT2B4 PRAP1 PLK4 SLC47A1 NCAPG FMO3 ALDH1L1 DSG1 DTL SPARCL1 RUMY2 PRC1 MYBL2 TNNT1 IGFBP1 MAGEB2 KIF20B PAPLN VSTM4 GALNT15 PKIB HELLS ABCG2 ZPLD1 ABCC9 GCNT3 HEPACAM PC OTC ZIC2 TM4SF5 FBXO43 GAL3ST1 UHRF1 SLC25A25 PCK1 CLEC3B SH3BP1 INMT RAD51AP1 PLK1 RAD54L ARHGEF39 COXFA4L3 RDH5 SYT8 PIF1 EGLN3 C8A CDCP1 HSD17B6 OIP5 C12orf75 BAAT NT5DC2 ECHS1 SPNS2 TGFBR3L HPX UPK3A GTSF1 EPO MAD2L1 DUSP1 KIF14 PON1 CFI IKBKE CFHR1 AGR2 GPSM2 GPT2 MAT1A OGDHL CAMK1D ESPL1 ABCA6 SALL4 TM6SF2 PACSIN1 SLC22A1 GNG7 RECQL4 HOMER2 MXD3 NAT2 SHISA3 GINS4 UGT1A1 CYP4F2 CDCA8 TMOD1 ACAT1 ADH1A H2AX GCGR C4BPA DCXR PPARGC1A RMI2 CDCA5 APOF GLYAT FBLN2 PKM TRIP13 CES3 SDS CEP55 GAREM2 HPD PLCB1 HAO2 SPINDOC ACKR2 HMGA2 CCNE2 STEAP4 RNFT2 PIMREG SLC6A13 CENPH LRCOL1 CUX2 LHPP MCM2 FOXJ1 KCNK9 MCOLN3 POU2AF3 SFN ABCA9 PKMYT1 DQX1 UGT1A4 CA5A LYPD6B PHYHD1 ELFN1 ELN SCUBE1 MCM4 ADH1B UBXN10 GNA14 GFRA1 PTPRB ZNF714 MT-ND6 TRIM31 RIDA PLCH2 MFAP3L KRT80 STIL SYT1 SLC51A CYP4F11 FHOD3 HGD ARFGEF3 TNFRSF11A ADI1 CD300LG NAA11 E2F7 RARRES2 SLC27A5 ADRA1B XRCC2 PACRG NCAPG2 PAGE1 AP1M2 NEK2 AOX1 CYP39A1 PHF19 SMIM22 CLYBL CES5A WDR76 PON3 RFC4 RBP5 C21orf58 CRHBP RAD51 TSKU WDHD1 POF1B ACOT12 SLC29A4 RUNDC3B GPLD1 LMOD1 MPPED1 CPB2 GGT5 ALDH8A1 ZBTB7C ZNF385B FANCD2 GPIHBP1 GPT ANLN APCS SNAP25 KLKB1 OSGIN1 ESCO2 TMEM88 SAA2-SAA4 IGSF3 ZNF93 BRCA2 CA9 PRR11 FANCI MMP12 HKDC1 ECHDC2 FETUB SLC22A15 CTAG2 ADRA1A RBP7 CDHR5 RACGAP1 MCM3 KCNJ8 ADH6 CSAD CPN2 CKAP2L TRIM59 PIPOX NCAPH SPC24 SULT1C2 MST1 PARPBP SMC4 G6PC1 SPDL1 MLYCD CPEB3 TAT ACSM2B AKR7A3 CYP11A1 SLC23A2 DDR1 ACSM5 SSX1 DMBT1 E2F2 CYP2A6 BDH1 GPD1 EPHX2 FGG IL27 CDH23 RRM2 PSRC1 KCNB1 RORC HGFAC ANGPTL4 RETREG1 SELENBP1 ETFDH ORM1 SERPING1 GNAZ PDIA2 AFM TROAP SLC2A2 SPINT1 CIT ASRGL1 CENPU CYP4A11 CDC7 LMNB1 CLDN4 PCLAF VIPR1 FAM111B GLUL HJURP TYMS CYP4A22 DMGDH UBE2S ANXA10 ASL INAVA DLG3 FCN2 A1BG C4BPB PRAME TST POLQ GAS2L3 SLCO1B1 ACSL1 CD14 KIF23 RASD1 ALAS1 PCK2 ENPEP MMP1 GAS6 HRG TTPA CENPW ACMSD SRD5A1 CHAF1B CAMK2B FCGBP HAVCR1 ATOH8 GCDH CCNE1 CDCA7L SLC38A1 PDE2A SOX4 ABAT ATAD5 HROB EXO1 DIAPH3 MCM7 SERPINA11 TTC36 SLC17A2 F2 MCM5 CPED1 CCNB2 C7 ZBTB16 CSAG1 TYRO3 LIN28B CHRNA4 IGF1 LYPD1 CIP2A RBL1 MAGEA6 KBTBD11 CYP3A43 GBA3 MFSD2A TET1 ELOVL7 GLYATL1 TACC3 ORM2 SLC16A11 IGF2BP1 GRHPR BIRC5 KMO MELTF TCF19 MELK IYD SLC6A1 CYP2B6 MROH2A CENPF COX7B2 TEK SOCS2 APOC3 TUBA3C INS-IGF2 PEX11G SLC25A15 FNDC5 ANGPTL3 KNTC1 PLEKHB1 OTX1 KNG1 MASP1 CYP2D6 COCH SLC25A47 LEPR EVPL PLG MAPK13 RGSL1 HAAO IGSF23 IFIT1 DEPDC7 ALDOB SKA3 IRF6 PBLD TM7SF2 ABCA8 BARD1 CDCA2 TP73 SEC14L2 SLC1A1 ATP6V0E2 ITPR3 BUB1 ZWINT KIF15 LECT2 CRYL1 PGM5 DEPDC1 SLC13A5 SERPINF2 TRNP1 CCL16 SLC38A4 FBXO5 ANGPTL1 TPX2 ESR1 TREM2 UGT2B10 EME1 NUF2 CDC20 SLC7A10 SLCO1B3 LPA SPC25 AASS COLEC10 IL4I1 SERPIND1 UBE2QL1 PEG10 CES2 TMEM220 SLC6A12 ANO9 ORC1 EPPK1 AR ADH4 SLC12A1 TMEM150C ABCB4 LEAP2 KIF24 CFB NR1I3 BHMT2 EHHADH ASPM SLC1A2 ACADL KLF9 CAVIN2 GINS1 HMGB2 HP MDK POR AURKA ACSL5 CDCA7 COL9A2 FGA BTNL9 NCAPD2 PAQR4 ERCC6L KIF18A SACK1D XDH RDH16 PKP3 NXPH4 PAFAH1B3 SAPCD2
Column: mmc10.xlsx-Table_S7_DE_genes_C2-Genes

Genes (653): ODC1 CGAS IFNE SERINC3 CD244 IRF2 CYBA PTPN11 IL16 IFNGR2 PRKCQ FZD5 OSM GATA3 GPATCH3 ADAR CLEC6A ATF4 STING1 AUP1 IFT54 RSAD2 PAEP GAPDH PARP9 ARFGEF2 CD207 ENO1 TBK1 IFIT3 URI1 CD74 FCER1G RNF125 ATG7 BCL2L1 IL17D ILF3 CCL1 APOBEC1 FLOT1 IFIT2 SERPINF2 NLRP2 PSMA2 IL2 EEF1G IFI44 IL17A TRIM6 APOA2 HSP90AA1 OPRK1 IFNL4 MAPK13 WNT3A LILRA5 MYD88 PARK7 CLEC7A CCL11 RNASE6 CRLF2 AIF1 DHX36 CD226 CYP1B1 CD40 CXCL9 SLC11A1 AGPAT1 NODAL CCL8 IKBKG CREB1 IRF9 MCOLN2 C5 IL1A HMGA1 IFI16 CCR2 BCL10 LILRB2 RUNX1 RNF135 IL27 PTPN22 HDAC2 CASP1 NOX1 PHB2 MALT1 IL9 TNF IFNA7 IFNA16 LILRA2 SELENOK PUM1 TRIM44 DDX1 IL2RA F2R HEG1 TLR8 AIM2 FURIN CYRIB ABCC9 IFIT1 IL4 ZDHHC11 IFNA21 SLAMF6 IFNA10 EIF2A ARNT HIF1A DDIT4 NCBP3 IKBKE DDIT3 ELANE FCN1 DTX3L PQBP1 PIK3R1 SULF2 HTRA1 PRG3 AGBL4 IL12B CXCL10 LTA TRIM16 SPON2 TRIM5 PLSCR1 TMIGD2 TRIM52 TNFAIP3 CALR IFNA14 CD276 PELI1 IL12RB2 PMAIP1 IL1RAP IRF7 IRF3 PLCG2 THBS1 HHLA2 IL15 CRCP POU2F2 TSPAN32 CXCR3 EREG SIN3A DEFB124 BST2 AICDA AP1S1 RAB7B MX2 IRAK3 IFNAR2 IFNAR1 SMAD3 RIGI ZMYND11 GSDMD TLR7 RORA CCDC88B POLR3E ADARB1 CXCL12 P2RY2 DHX33 RRP1B YJU2B LEP MYB LY96 NLRX1 TNFSF4 IFIT5 RIPK1 MUL1 STAT6 MAP3K7 CHRM2 HLA-G IL6R ZCCHC3 ACOD1 SIGLEC16 HSPA1A TXK BATF3 ANXA1 FCN3 RELA HMHB1 CCL5 IFNL1 HMGA2 DDX17 IL27RA CCL19 EBI3 WNT5A TPT1 CFL1 SETD2 TRIM22 CASP8 APP DRD2 P2RX7 CEBPB CTNNB1 FPR1 APOBEC3C LBP PTAFR NLRP3 HYAL2 TRIM11 RIPK2 CD14 INAVA PHB1 IL36R SCRIB PYHIN1 POLR3A IL10 IFI27 CD274 EXOSC4 HNRNPUL1 AGBL5 CCT5 KIR2DL4 ILRUN MICA TLR1 DDX21 BIRC3 TREX1 BCL3 CCL3 HGF GPAM RTP4 CD28 ITCH DEFA1B UNC13D IL6 CD34 CCL2 TBC1D23 ROCK2 STMP1 ZDHHC1 APOB RPS15A HAVCR2 SULF1 OASL LGALS9 HLA-A IL12RB1 DEFA3 TSLP BPIFA1 IFNG CARD9 POLR3D SASH3 CREBBP CLNK PF4 OAS2 BECN1 IL20RB MBP PDE4D ZNF580 TLR9 HILPDA IL17RA IL17F ARHGEF2 ISG20 PLA2G10 PENK KPNA6 DEFA1 XPR1 TRAF3 IL18 TRIM56 CD200 IRF5 PANX1 NOP53 EIF2AK4 RAET1G CEBPG ZBP1 SEMA7A RIOK3 AZU1 TLR5 CD6 APPL1 BIRC2 CD46 ADCYAP1 POLR3K PTGER4 APOBEC3G INS DMBT1 CADM1 TICAM1 JAK2 IFNLR1 IVNS1ABP PDIA3 NLRP10 EXOSC5 MIF SERINC5 DNAJC3 APOBEC3A OAS1 TREM2 AGTR2 LY9 MET GPSM3 MX1 POLR3H ADAM8 UNC93B1 MLKL MST1R FLNA IKBKB IFNL3 NFKB1 IL23R CD36 OAS3 PUM2 HRAS SCIMP USP15 TLR2 NLRC4 CLEC9A APOBEC3B USP50 CLU NPC2 CSF2 ABCE1 IL1B IFITM1 RPS3 TUSC2 STAT2 PIBF1 SRC ISL1 BNIP3 IFNA5 DHX58 CARD8 NFAM1 CD4 HLA-E ADRA2A PLCB1 BCL2 IFNA2 TMF1 MAPK14 ADIPOQ G3BP1 F2RL1 AIMP1 GDF2 POLR3G LRP1 SERPINB7 CD2 IL13 RNF26 CCR7 ZFPM1 LUM EIF2AK3 FFAR3 SPTBN1 UCN CDK6 AGT IRGM GBP1 MMP12 IRF4 TRAF6 HLA-F SEC14L1 HSPB1 FAM111A TLR4 POLR3B HTR2B IL21 IL17B HYAL1 IFNA6 IDO1 RGCC IRF1 AFAP1L2 TSPAN6 ZMPSTE24 IFIH1 LPL NFATC4 GPRC5B IFNB1 TIGIT IFITM3 ADAM17 WNT11 HLA-DPB1 RNF216 CD83 B2M NLRC5 KLRC4-KLRK1 RASGRP1 IFI44L GBF1 PRKD2 IFITM2 IL18R1 GBP3 TLR6 C1QTNF4 TTC4 NFKB2 CYP1A1 TRAF3IP2 TLR3 AGPAT2 RARA IL7 TGFB1 CNOT7 IFNW1 RIPK3 PIM2 ZBTB20 ADORA2B PCBP2 FOSL1 USP17L2 HPSE MDK PYCARD IL17RC MMP8 IFNL2 IL12A EPX IRAK1 PRKRA POLR3F LILRB1 CEACAM20 CLPB SLFN13 ZC3H12A HSPA1B C5AR1 C1QBP TRIM34 FGL2 LSM14A ORM2 SHFL TRIM15 KARS1 DHX9 IL1R1 XBP1 CD81 POU2AF1 GBP5 IL10RB FFAR2 APOBEC3F CD3E TFAM CCBE1 DUOX2 CX3CL1 IFNA8 DDX41 DCLK1 SOD1 LCN2 IRF8 CARD11 BNIP3L NLRP12 PDE12 NLRP1 DDX3X STAT1 SCAMP5 APOBEC3D PYDC1 C1QTNF3 ORM1 CCM2L FMR1 CREBZF CRTAM LTB GLMN PTGS2 TRAF2 PTPRC HSPD1 TIRAP LAMTOR5 CLEC5A SAMHD1 LRRFIP1 SLC7A5 FOXP3 ZC3HAV1 XCL1 APOBEC3H IL33R SPHK1 CXCL17 CCL4 IFNA13 ABCF3 STMN1 ZP3 PYDC5 CXCR4 BANF1 CD86 SLFN11 CXCL1 MNDA IFNA17 PRKCZ NR4A3 HERC5 TWIST1 CD58 IFNK C3 CHUK KLRK1 TKFC NLRP9 PTPRJ MICB IL33 ELMOD2 TBX21 MAVS RNASEL HYAL3 PML TRIM32 IFNGR1 LYST TYROBP FGR DDX60 ANKRD17 EIF2AK1 ARF1 VWCE C3AR1 GATA4 SYK IL23A SKP2 PRF1 MAP3K14 EGR1 IL26 NOD2 TNFRSF14 AKIRIN2 EIF2AK2 SAA1 MOV10 HMGB1 PPM1B CD80 AGER CLEC4E IFNA1 IFI6 IL6ST CD40LG EXOC1 MAPK11 ZNF175 CCL22 TRPV4 LGALS8 FADD SERPINE1 ATP6AP2 STAT3 DDT HLA-DPA1 TRIM38 HMGB2 NOD1 LURAP1 BTBD17 RNASE2 ACTA2 FLT4 SORL1 CD160 IL36A IFIT1B F3 IFNA4
Column: mmc4.xlsx-Sheet1-ICD_genes

Genes (450): CTDP1 RBBP8 NBN ISG15 POLE SLX4 NME3 BRF2 CDA ADPRS H4C14 H2BC7 H2BC26 POLR1C VPS28 H2BC8 SUPT4H1 H4C9 UIMC1 CDK12 RAD52 ATR GUK1 POLR3GL NELFB TP53BP1 NFX1 SIRT6 CCNK FANCA CDK2 H2BC13 RBX1 FANCG FANCB H2BC14 ARL6IP1 BAZ1B CCNA2 PCNA VPS37B GMPR2 POLA2 OGG1 GTF2H2 H2BC6 POLK H2BC3 XRCC1 H2BC21 SURF1 BOLA2 EYA3 TAF12 ERCC8 DAD1 XRCC2 SNAPC5 TCEA1 H2AC8 ERCC6 MAD2L2 POLR2I RAD17 AGO4 RPS27A POLD1 HUS1 CMPK2 H2BC12 NCBP2 WDR48 XRCC5 UBA52 REV1 COPS8 SEC61A1 ERCC1 ELOA2 ABRAXAS1 CCNO MSH2 LIG1 NFRKB SLX1B ACD NSD2 POLR2K POLN EYA1 PRPF19 TAF13 RFC3 RAD51C UBE2B INO80 USP11 POLQ POLI UBA7 NEIL1 H4C5 FTO TK2 POLR3C GEN1 RAD9A PIAS3 SF3A3 RAD23B POLR2J RRM2B TAF10 RTEL1 GTF2H4 EIF1B VCP RCHY1 PRIM1 H4C3 COPS4 SUMO1 USP45 BRIP1 CETN2 HMGN1 SLX1A RPA1 UFD1 TP53 TAF9 RFC5 RAD51AP1 MUS81 SDCBP DGCR8 RNF111 UBE2V2 POLR2D PARP2 FAAP100 CHD1L TERF2IP H2AC4 POLR2F XRCC4 REV3L POLD4 APEX1 UBE2T H4C2 SRSF6 RUVBL1 ISY1 RAD50 UBE2I POLA1 POLR1H SPIDR CUL4B ACTR5 ACTB CHEK1 POT1 CLSPN ERCC3 LIG3 COPS6 PCLAF INO80D TINF2 H2BC10 STX3 COPS7B CENPX TOPBP1 SUMO3 ADA RPA3 GTF2H3 H2BC15 H2AC14 CDK7 TAF1C SMARCA5 JUN POLE3 LIG4 H2BC1 ADCY6 NUDT21 GPS1 H4C1 POLR1D AQR FANCC DUT ZNF707 SUPT5H USP43 APBB1 H4C12 POLR2H H2BC4 RNF8 H3-4 RMI1 POLR2A H4C11 ASCC2 MUTYH HCLS1 ASCC3 MLH1 UBE2L6 FANCI H2AZ2 RNMT RMI2 BABAM2 SSRP1 BCAP31 PIAS4 SMAD5 ELOA EYA2 H2AC19 RAD51D RAD1 COPS3 POLR2E UVSSA PMS2 H2BC5 NME1 CANT1 VPS37D PDE4B H4C4 POLM SNAPC4 DCLRE1C EXO1 COX17 PNKP KPNA2 MRE11 INO80C IMPDH2 ADRM1 DNA2 KDM4B NELFE APRT ELOC TYMS KAT5 BRCA1 GTF3C5 AK1 POLL FAAP20 RHNO1 GTF2F1 NME4 PIAS1 POLH KDM4A RALA ABL1 DTL TDP1 H2BC12L TERF1 HPRT1 H2BC17 CCNT2 ATRIP PALB2 BAP1 FAAP24 SMUG1 CSTF3 USP10 ELL FEN1 NPR2 CENPS NELFA TSG101 TDG TFPT PPP5C GTF2A2 EYA4 RNF4 BABAM1 MSH6 H4C15 USP7 RFC4 FANCF PRKDC TIPIN DCTN4 H2BC9 H4C8 ERCC2 H2AJ EME1 H4C13 FANCM EME2 PNP ALYREF H2AC20 POLD3 DGUOK RFC2 SPRTN CCNH ZWINT NT5C3A RAD51 XPC CUL4A PPP4R2 PDE6G ELOB UNG RPA2 BARD1 MPG ACTR8 MGMT RFC1 MCRS1 FANCD2 YY1 ATM UBC POLE4 FOS TOP3A MDC1 NHEJ1 H2AB1 TMED2 BRCC3 TERF2 TARBP2 TRIM25 UBE2N ACTL6A H2AZ1 H2BC11 PARG CHEK2 DDB1 PPP4C RAD18 H4C6 XRCC3 AAAS MSH3 RNF168 XAB2 MNAT1 POM121 INO80E RIF1 COPS2 NUDT9 POLR2G BRCA2 RAD51B SUPT16H PPIE HERC2 PAXIP1 GTF2H5 POLB COPS5 TDP2 RAD23A POLE2 POLD2 POLR2C EP300 UMPS H2AX EDF1 DDB2 SUMO2 ALKBH5 XPA H2AC6 FANCL POLR2B ATF2 WRN POLR2L NELFCD NT5C ERCC4 NEIL3 MPC2 ZNF830 ALKBH2 UPF3B PARP1 ITPA AK3 SAC3D1 CDK13 TAF6 USP1 GPX4 ALKBH3 GTF2B CCNA1 UBB MBD4 BLM NPLOC4 DCLRE1A FANCE MAPK8 RAD9B CDK9 H2AC18 RAE1 BCAM ERCC5 INO80B ASCC1 NTHL1 NEIL2 GTF2F2 GSDME CCNT1 FAN1 MRPL40 CLP1 H2AC7 DCLRE1B XRCC6 TIMELESS COPS7A GTF2H1
Column: mmc4.xlsx-Sheet1-DDR_genes

Genes (1526): GAREM2 ESRP1 PEX11G GPC4 GLT1D1 SPARCL1 POU2AF3 HOXB13 IGFBP1 PRC1 MMP11 PRR18 NDRG2 SEMA3C PLXNA3 OLR1 NCK2 CTSE FGB CXCL8 GPR84 MLXIPL CFHR2 TFR2 ACMSD EPHB3 ALDH3A2 BCL2A1 AVPI1 SLC29A4 LPAR2 RAB34 IL21R SLCO2A1 ECI2 SORBS2 CNGA1 GAL3ST4 KIF4A SOX9 PMEPA1 CCL16 NCAPG VXN WDR62 CYP1A1 IL1RN ADAM12 MACIR CLDN18 LAPTM4B GADD45A SERPINA5 PHYH ADGRB2 SLC2A6 ECT2 IGF2BP3 SRD5A1 LECT2 ZNF93 HSD17B4 IGF1 VWDE TMED3 FOLH1 PARPBP CSF3R UGT1A3 CRYL1 CFHR3 LAIR1 CLYBL PLEKHG4 LIPH SLC28A1 SORL1 PFKFB1 ARFGEF3 FDCSP SLC2A9 MFAP3L BAIAP2L2 GCNT3 ANGPTL3 ENTPD5 MLF1 KIF3C GREM2 CBS LAMB1 PKLR RDH16 PLCD3 TNFRSF9 GNMT INAVA ATP6V0E2 PGLYRP2 HSD17B6 OASL MOCS1 TMEM176B GPD1 EPHB6 CYP17A1 CDKN3 UAP1L1 TTC38 TGFA SERPINF1 ZWINT FXYD1 C8B ANKRD22 KIF12 TGFB1 CYP4F11 CTXN1 CFB PAQR4 AHSG TMEM82 CDC25C CYP2B6 B3GALT5 SULF1 MTHFS MLIP MT-ND5 HMCN2 UBE2C GYS2 MARCKSL1 SCP2 NFE2L3 OAF SOWAHA ASIC1 DUOX2 MCUB MCM2 MMP12 CCNE1 HJV EXPH5 DIRAS2 EVC2 FYB2 TRPM8 MYBL2 PLIN1 FBXO41 RAB42 F8 ACOT11 PAPLN MTCL2 SRD5A2 ITGA2 SLC23A2 ACSM5 CCL14 TLCD4 SERPING1 CBX2 MASP1 UGT1A1 PLEKHH2 APOB RIDA ANKS4B CCNF TTPA PHEX NCF2 ABCG8 SPATA17 EPHA6 TMEM220 VANGL2 FANCI ACAN PCCB MLYCD DEPDC1B ACKR2 CYP26B1 VWF TCTN2 HPD BAAT PFKFB4 SLCO2B1 ST6GAL1 IL27 ACOT2 SULT2A1 SLC7A2 MUC1 TM7SF2 TTYH1 QSOX1 LAMP5 CYP2A13 RAB3IL1 POR OXER1 PBLD POLQ EMCN ZC2HC1A STK26 ZG16 SPP2 NECAB2 APOC1 ARHGEF39 FCGR3A ENPEP HMGCL SMLR1 TTK MTHFD2 ALDH5A1 CYP3A4 CFH TFF2 PLEKHB1 PPFIA4 OSMR ADAP1 ZNF28 SLC17A4 FBLIM1 CNTNAP1 GATM ABHD6 CMTM3 ST3GAL6 IKBKE AKR7L DSG1 KIF18B PON3 CCNJL ADI1 PROZ RAP1GAP2 ASL GPIHBP1 GLS2 S100A6 AGMAT FOLR1 SMC4 RAMP1 ASS1 ADAM9 CDC7 CDCA7L MSMO1 BACE2 ITGB8 GPAM AMACR ALPL SLC7A10 SLC25A42 ASRGL1 SLC17A1 CA4 ITGA3 ACOT1 GPT ABHD14B CDHR5 F7 LDHD AKR1D1 GULP1 MPP3 NDC80 FOXM1 FUT4 HP GPX3 ZNF385B HORMAD2 ACBD4 SLC6A1 IMPDH1 APCS ZDHHC13 ATP2B2 SLCO1B1 PYCR1 CES1 ASPM PRR11 GPER1 ENO2 AASS CDKN2A IRS2 TM6SF2 PLIN5 LRRC3 RNASE4 UGT2B4 RNF125 TOR4A COBLL1 LRRC1 HSD11B1 ZNF468 TRAIP FGD3 ASNS CPA2 PLK4 LYPD1 APOC3 SOD1 CYP4A22 RANBP3L CREB3L3 HELLS BHLHE41 RGN GPT2 TACC3 SGPP2 PC PCK1 FA2H TEDC2 SYBU ACAA1 PIPOX KIFC1 ABCA8 HMMR TMEM176A BICDL2 RHOB FKBP10 BHMT UNC13A FBXO31 FABP6 SRC ZG16B CDCA2 ACSL5 TUBA1B EMILIN2 HMGCS2 ITIH3 SINHCAF ANO9 PKP3 APBA1 NCAPH CYP1A2 TRIM55 CBR1 CAPG CERS1 SMIM22 AIG1 DMKN TRPV6 KCNK9 ARID3C ABCG2 MASP2 FCER1G KCNF1 CYP2J2 B4GALNT4 PLA2G12B TAT MACC1 MYEF2 LMNB1 CMTM7 KIF15 BUB1 GINS4 TSPAN15 CDH23 PFKP RASSF9 TNNT1 SLC2A2 MMP10 PNPO ACSM2A KIF11 ERCC6L SALL2 CYB5D2 SPC25 SPP1 FXYD3 NR1I2 LIPG ALOX5AP PCLO B3GNT3 SLC22A1 KLB SCCPDH MRC2 CERS4 LYPD6B ERVMER34-1 GUCY2C GLUL LHFPL2 HAAO ARL4C BCAT1 PLG IER3 GLIS2 LARP6 ELAPOR2 ARHGAP11A BUB1B CYP7A1 SLC22A7 MS4A8 DMBT1 OCEL1 GADD45B RND1 MAPK15 NXPH4 ZNF320 ADORA2B RORC PGM5 NEURL3 HAO2 TK1 IQGAP2 SLC27A5 ADH1A ETNK2 CD24 KIAA1549L SEPSECS PROM1 TNIK CCDC170 KIF18A GOLGA7B CYP2E1 CFHR1 KIF2C JAK3 LRP2 ZC3HAV1L IL2RA DHRS2 CYP11A1 AADAC PPP1R14C PLXNA1 APOH HADH COL8A2 TNFRSF11A RMI2 GABRA2 CDC6 SERPINA11 PPP1R1B ESPL1 TMEM51 APOF PDK4 GAS2L3 RHOV GBP7 APOC2 SERPINC1 SHBG CDC14B MYOM1 CDH17 TRO SERPINA10 OSGIN1 TCN1 AGPAT4 LAMC2 AS3MT SLFN13 CES5A ETNPPL SMPDL3B CMBL PHYHD1 OPRPN SLC22A9 CAPN6 MLLT3 MYCL PLCB1 SEMA3E ALAD UBASH3B TTYH3 ALDH6A1 TMEM150C TRIP13 ALDH7A1 KCNJ4 CDT1 PGRMC1 GALNT6 SLC6A8 UGT1A10 NRM PCSK6 CENPK ATP6V0D2 RUNDC3B IFI27L2 SORD GDF7 UCHL1 CRYM HOMER2 APLP1 SIX2 CLDN10 GNAZ KDM8 AOX1 HGFAC ABCA6 LRP12 SAPCD2 RCOR2 PLBD1 ITIH2 FAM107A CLSTN1 TPPP2 GALNT7 HCN3 KCTD17 SPRED1 CLSPN IGF2BP2 SLC7A7 CLIP2 REN BOK SLC6A19 C6 GLYCTK HILPDA SMIM14 DLG3 RDH5 FAM81A MCOLN3 KCNJ16 C8G LIN28B ZNF711 SLC2A12 KLF12 SNAP25 ITIH4 SLC46A3 NADK2 NEK2 RAD54L SLC7A11 PCLAF BMERB1 CTSF MFAP2 CYP4V2 GLYAT THRSP NRG3 NPTX1 ITGB6 KLF5 SLC16A3 FGA HPN PITX2 GAMT CCNB1 GLYATL1 TM4SF1 ANXA10 IRS1 TEX15 SLC13A5 FANCD2 ABCG5 USH1C SLC9B2 SLC47A1 CDC25A FGGY SERPINA4 RNFT2 PLP2 SLC6A12 RACGAP1 KCNJ8 RBP5 KPNA2 CDR2L PNCK RAMP3 CHST4 LAMA1 ALB GAD1 PHF19 SFXN2 PIK3R1 MYO3A SYT8 SLC25A15 SYT13 MMP1 S100A4 VIPR1 COL11A1 AMBP DCAF11 CUX2 FBLN1 GPRIN1 ADAMTSL3 CTXND1 PACRG OGN DBN1 BICC1 RIPPLY1 CENPA SCN4A KRT15 AMPD3 AQP8 KHK FGL1 SLC6A13 FZD2 P3H4 GMNC FTCDNL1 EPO FABP1 PFN2 CSTPP1 FDX1 CENPM CPN1 IFIT1 SLC25A30 PRODH2 NCAPD2 PPARA EHHADH UPB1 CDC20 SLC4A3 HAPLN3 TMEM132A LINGO4 QPCT PTPN13 CXCL6 PKIB LRG1 CXCL5 HYAL1 OBSCN NTN1 CTAG2 KIF23 TKFC MCM4 BKGD SGO2 SPRING1 RECQL4 ANXA13 GTSE1 SEMA3A PCK2 CLDN15 ACOX2 XRCC2 ANKRD24 CFAP57 PEBP1 NR0B1 OTC RGSL1 TF AFM SH3BP1 GCGR PSD3 AR TGFBR3L COL9A2 RTKN2 UHRF1 SC5D EVA1A ECM2 COXFA4L3 TDRD5 SAR1B DDR1 CCDC152 CERCAM PTTG1 SMOX PPP1R3G IGF2BP1 PANK1 NDRG1 CTH MT-ND6 GADD45G CLEC3B LRP8 MATN3 FABP4 FRAS1 B3GALNT1 GPSM2 SLC25A24 REEP6 SFXN3 MELTF NRSN2 APOA5 BMAL2 ADAMTS17 KNTC1 SLC16A2 ENTPD8 ADH4 STRA6 FPR1 HMGA2 ABCB11 MAGEA10 TTC39A MTTP GJB3 CYB5A KRT80 CFHR5 CXCL1 HAO1 HOMER3 KNG1 ASGR2 SELENOM CDK1 PITX1 MMP7 FAXDC2 TMTC2 CYP4A11 IGDCC4 OLFM4 CYP3A7 C12orf56 TPX2 NLRP6 TMEM100 TFAP2A HK2 N4BP2L1 MICAL1 SLC7A9 ABAT PLAUR SDS ANLN EZH2 FMNL2 CNDP1 TMT1A LILRB4 IL4I1 ANGPTL4 SLC38A1 IGFBP2 ORAI2 CYP3A43 CDC45 DHRS12 TMPRSS6 ECHS1 ZNF83 LCAT GC FBP1 CD7 PFKFB3 FREM1 POU2AF1 DHRS1 DBH ATP1B3 GPLD1 FUT8 UGT2B10 PRAME SPINT2 PRSS12 CIP2A C2 SLAMF7 PBK SLC38A4 HSD17B13 SPRYD4 IGFBP4 F9 PAQR5 CES2 SCTR CYP2A6 ST6GALNAC4 CGAS ACADL C3orf52 CIT TMC6 NLRP2 TMC5 SHMT1 DEPDC7 PON1 ACSM2B ASPDH DHTKD1 CTSV INHBC RAD51 STK39 ALDH8A1 CPEB3 ALDH1L1 CA14 ILDR1 FTCD BDH1 F13B TTC36 AGXT2 ZNF532 MMD PKMYT1 ADH1C GABARAPL1 POSTN RCC2 DUSP9 DIO1 PRSS21 CHST11 TMSB10 ELFN1 ARG1 BTNL9 MX2 SPHK1 ACSF2 SHD TOB1 AMIGO2 KCNH2 PPARGC1A FMO5 ESCO2 VTCN1 ADAMDEC1 GCNT1 KIF14 SLC6A15 GOLM1 UNC13D PPM1H MST1R PKIA TICRR UGT8 RBP4 RAB27B BTD SERPINA6 FHOD3 LEPR E2F2 CHAD CECR2 HSD17B8 FH CTSC CEP55 ADAM28 SKA1 GSTA2 ORC6 PYCARD ADRB2 CTHRC1 ABCC9 HS3ST3B1 MELK LMOD1 TBX3 F12 SULT1B1 TUSC3 SLC7A1 HSD17B2 HLF F5 CRABP2 SERPINA7 CFTR HAVCR1 HPX SPDYC LMF1 UBE2QL1 SLC34A2 LMNB2 HID1 COL18A1 FST PRAP1 CDCA8 QDPR COQ8A WDHD1 CES4A APOM FUOM TRIM6 NAT2 KCNB1 ZPLD1 NEIL3 ZNF296 CHEK1 SPOCD1 AQP11 MOGAT2 SLC25A25 C4BPB MAD2L1 ALAS1 ITIH5 SMOC1 CKAP2L SEC14L2 TREM2 GSTP1 ELOVL2 ECHDC2 FAH CTNND2 TFF1 SERPIND1 SLC75A1 CENPW MPPED1 HOGA1 PAFAH1B3 SLC30A10 CADM1 GSDME TREM1 GPRIN2 ITPR2 PTGES MBL2 KLF15 S100A9 TPRG1 GRAMD1B ZIC2 TRPM2 P2RY6 AGMO LRRN1 SULT1A2 ORM1 ALDOA CIMAP3 PPP2R3A C1S RCL1 TESC LRRC2 NCS1 HPSE UROC1 BHMT2 FMN1 LPCAT1 SEMA4A SEMA4D LPA FNDC5 SRSF12 RAD51AP1 CA9 FZD7 TRNP1 GBA3 RASGEF1A PDCD1 TROAP ACAA2 ADH6 CLEC2L C8A EPHX2 IFNLR1 CES3 ENPP7 G6PD RARRES2 CPB2 OGDHL LYPD6 SGO1 ZNF239 CDCA7 MTCL1 CD302 C1orf115 TGFB2 ASGR1 TOP2A S100A11 PLTP STEAP4 CENPF PLA2G7 RAP1GAP PAPPA2 CEACAM7 GCKR CYP2C8 ACSM1 HTR3A MBOAT4 HAVCR2 SPINT1 MISP ELOVL7 MAGEA4 DIAPH3 CD14 FMO3 NAA11 FCGR1A ITM2C AKR1C4 PLK1 OXTR POF1B DHODH SCRN1 CYP2A7 HTRA3 ADRA1A CAT C1orf116 DECR2 GJB1 DMGDH DAO CLIC3 C19orf33 AGR2 MAT1A PXMP2 CYP4F12 GLUD1 GNG7 CBLN1 TM4SF5 FMO4 CEACAM6 ARHGEF2 ACAT1 CA5A AURKB MYO1B ASF1B NR1I3 CGNL1 PNMA1 CSAD DZIP1L SAA4 DUOXA2 CHN2 SARDH FOXJ1 CPED1 RBP7 DCXR FGG ARNT2 ECHDC3 CD300LG INSIG1 F11 STX3 CENPO UBE2T ALDH4A1 SELENOO OIT3 IL2RG CYBA A1BG PIP4P2 LHPP ZNF714 HMGA1 CHAF1B CDCA3 ABCC6 BICD1 PROM2 C6orf132 ACOT12 LIPC MGST2 CCNA2 ITGB4 TEAD2 FETUB CYP4F2 IRF6 SERPINF2 EME1 SPINDOC ABCA9 SPTSSB SLC10A1 APOA1 ORM2 DEPDC1 APOE NUDT7 SOWAHB SLC25A18 COL16A1 E2F8 NHERF2 DHRS4L2 C5 SELENOP SLC2A1 ISL2 CENPI LRCOL1 DEFB132 FHDC1 FZD1 ANO1 SLC6A14 MTFR2 PPP1R9A CKS2 FAM171A2 TNFAIP6 BLM CREB3L1 MYRIP ALDH2 WNK2 IYD GOT1 LYNX1 OSBPL10 MGAM UBE2S PPP2R2C EXO1 COTL1 UGT1A4 STARD5 VCAN SMO IL20RA LEAP2 A1CF PRSS22 STIL SLC35F2 SLC25A47 C1R HKDC1 RRM2 PLGLB2 IGSF23 FABP5 GSTZ1 UPP2 IL18 SEC14L6 DRD1 NCEH1 EPS8L3 DAGLA ELF4 ADHFE1 SLC22A10 WDR54 CYP27A1 SIGLEC10 CYP2S1 TSKU ABCC2 CLIC1 CPN2 NALF2 LIF PROC HAGH WNT7B TTC39C G6PC1 ACY3 PAH DGAT2 AQP9 UBXN10 VEPH1 RENBP NRCAM ZIC5 PTAFR ALOX5 SHCBP1 EPHX1 EPN3 C3orf80 ENPP5 MMP9 CYBB SYK TRIM59 HPR FCGBP DLGAP5 SEC16B LGALS9 HAGHL ESPN RGS1 GFRA1 PCSK1N MPDZ AGXT BIRC7 ARL14 PRSS16 PHLDA2 SLC16A11 MEX3A ST6GALNAC5 CPS1 MMUT ETFDH XYLB MCM6 KLF9 MGST1 OTX1 NUGGC HJURP TTR SERPINE2 ACADSB IGSF3 GLDN CLU LIMK1 SEC14L3 C3 RTP3 SELENBP1 AMDHD1 ROR1 CLDN14 HLA-DQB2 CRY2 EREG SLC26A1 MACROD1 CYP2D6 GSTA1 GRHPR VSTM4 COLEC12 SULT1C2 CARMIL1 CDCP1 ACACB PLPP2 CCNB2 NEBL C18orf54 TST SPIB GIPR MKI67 ESR1 PIMREG REPS2 NUF2 APOA2 MGMT COL28A1 ORC1 GINS1 PPP1R3B DAB2 PEMT SLC30A1 SLC17A2 LIMS2 SAMD12 CLEC5A CAVIN2 TYRO3 CYP2C9 DSG2 PCNX2 GHR WNK3 POPDC3 DDIAS SUGCT MAPK13 ZBTB16 LPCAT4 BLMH EPS8L1 RAC2 ACSL1 SEMA6A ZNF648 SYNGR3 TLDC2 B4GALNT3 CENPE NT5DC2 CNKSR1 CYP4F3 AKR7A3 ATOH8 ST3GAL1 USH2A CCL15 ABCB4 DHRS4 CDO1 HRG UGT2B15 ALDOB KEL MST1 NPTX2 FXYD2 HGD TYMS ERP27 KLKB1 ALDH1A1 GOT2 C12orf75 KIF20A DNASE1L3 SOX4 DPYS C6orf141 TNFRSF21 KLC3 YBX3 DUSP4 COL4A5 CYP8B1 ITIH1 ABCC1 MPP2 KRT19 NTS FAM20A GAL3ST1 GCAT HNF4A PSRC1 IL6R MCM10 MTHFD1 PKM ITGAM ANG SEL1L3 FCHO1 NAGS BIRC5 PMAIP1 NAT8 CLDN4 NUSAP1 PDE2A SLC27A2 HROB E2F1 ATF7IP2 PAGE1 DTL PIF1 EGLN3 SCIN GLTPD2 PLEK BPHL SLC1A2 ADRA1B CYP19A1 PLEKHS1 SLC1A5 PECR GALNT15 GCDH SDC1 F10 ACSS3 ITPR3 PTHLH PALMD RAB17 SALL1 MAOB GABRA3 KRT17 CCDC74A PTGS1 SLC51A TSC22D3 SLC22A25 RASAL1 TBC1D30 CYP2D7 SLC22A15 ARMC9 XDH GLRB ADH1B RELT F2 HASPIN APOC4 IVD MBOAT2 UGT2B7 AZGP1 SKA3 ACOX1 RGS2 C4BPA CFHR4 TMEM156 COL24A1 DNM1 EFNA5 B3GNT7 SLC4A11 MARCKS GSTO1 VTN GLIS3 CHRNA4 RORA ACSS1 SLCO4A1 RIBC2 TPBG RAVER2 CDCA5 OTULINL SLC6A6 SLC38A3 SOCS2 KMO B3GNT5 CYP3A5 ACSL6 TNC MT-CYB
Column: mmc11.xlsx-Table2_DE_genes_C3-Genes

Genes (1003): IFITM3 EDF1 CCNT2 DUOX2 SMAD5 TAF6 EEF1G IVNS1ABP LILRA5 C5AR1 NEIL1 TBC1D23 USP43 POLR1C TAF10 UNG IL1RAP COX17 CCR7 APOBEC3H IRF1 MMP8 CXCR4 FANCA IDO1 RFC3 RAD51C PYCARD ADORA2B ITPA XRCC5 LEP IFI16 GATA4 CANT1 FOS ABCC9 TTC4 MAPK11 CLU APPL1 ELMOD2 BARD1 EXOC1 STAT2 SCAMP5 MBD4 NLRP9 CLNK GLMN RTP4 DUT IL10RB NOD2 IFNGR2 FGR HPRT1 CETN2 BCL3 UBE2V2 HERC5 TERF1 NOX1 RORA C1QTNF4 FFAR3 UVSSA TBK1 ADAR RELA RFC5 FANCI NELFA NPR2 CD86 ALKBH5 IFNW1 MICA IRF4 ROCK2 GSDMD OPRK1 SUPT16H ADRM1 RAD18 USP45 DDX21 POLI ALKBH3 AIF1 SNAPC5 CARD9 NUDT21 CYP1B1 CNOT7 IFNA5 LRP1 PMAIP1 HNRNPUL1 PLCB1 SNAPC4 IL33 LILRA2 IFNGR1 PTGS2 NPC2 NTHL1 TREX1 MBP FANCC C5 POLR3E RHNO1 CFL1 CCL22 RAET1G ARHGEF2 LTA ILF3 NME1 HDAC2 PNP UBE2N DHX33 IL18R1 DHX9 GBP5 HTR2B SORL1 ANXA1 MSH2 ACTA2 BCAM ZWINT PRKRA CLEC9A NR4A3 GUK1 PYDC1 RNF135 KPNA6 IRF9 IRF8 IFNE GPATCH3 AK1 DCLK1 SERINC5 APOBEC1 RBBP8 MAP3K7 RFC4 LY9 TERF2 ADIPOQ XRCC1 CD83 ZNF707 CREBBP FANCF MSH6 LIG3 CXCL1 BIRC2 NT5C3A POLR2L UBE2T IMPDH2 IFNK EYA4 TRIM22 RARA CUL4A LCN2 PIM2 NELFE IFNL2 IFNG ADRA2A IRF5 CCNA2 CD40LG DDIT3 FANCG PUM2 COPS4 ZNF175 IFT54 IFIT1 MALT1 IL23A TARBP2 FANCL PRKDC HSPA1B NFKB2 COPS3 PQBP1 IL10 COPS5 MET TLR8 EP300 CLSPN CSF2 POLR3GL AGER CD14 DDX1 C3AR1 UBA52 RSAD2 CLP1 NOD1 GTF2F2 RNF4 VPS28 XRCC2 ADAM8 ZDHHC1 COPS8 IFNAR2 DMBT1 DDIT4 USP50 LRRFIP1 SERPINE1 NLRP2 HSPB1 SETD2 MAPK8 SUPT4H1 AICDA SRSF6 ALYREF STAT1 CRCP RPS3 TAF9 RAD9A TRPV4 SPTBN1 GEN1 NLRC4 GAPDH SLX1B AKIRIN2 IL20RB LUM NELFB NLRP3 PARP9 CXCR3 KLRK1 AUP1 IL1B POLR2A AFAP1L2 ZC3H12A APOBEC3F MUS81 TIMELESS ATF4 RIPK1 ODC1 TLR4 XPA ASCC2 CCBE1 BAZ1B RALA SERINC3 DEFB124 PIK3R1 RAD51D FEN1 SF3A3 ADA CCR2 TNFAIP3 POU2F2 POLE4 APP CXCL10 TRIM44 TSLP HMGN1 PUM1 AGTR2 ADARB1 RNF125 COPS7B FAM111A NLRX1 KAT5 SIN3A POLR3G ACTB RIF1 PCBP2 BRCA1 APBB1 APOBEC3A RPS15A ACTL6A TLR1 URI1 CXCL12 HYAL3 AZU1 CCL4 FLT4 CD3E TFPT PRKD2 IL23R APOA2 IRF7 IFITM2 IL2RA PTPN22 TICAM1 BATF3 VPS37B BECN1 GPRC5B STMN1 CCNK IFI44L CDA BNIP3 XRCC6 ISG20 IL4 VCP RNF8 VPS37D APOBEC3B BCL2L1 BANF1 FFAR2 OGG1 CDK13 GBP1 FADD IFNL3 DDX3X TRIM11 TNFSF4 MDK BABAM1 TMIGD2 ORM2 PPIE RIPK3 TRIM25 CLEC6A CCL1 ATF2 LILRB1 POLB POLD1 ZFPM1 PALB2 NT5C IFIT5 PTGER4 OAS2 PHB2 ALKBH2 GTF2B LGALS8 NCBP2 APOBEC3C SERPINF2 PENK AIM2 WRN CYBA CCDC88B SLX1A IL33R ATP6AP2 ISL1 POLR1D HMGB2 F2R ARL6IP1 POLE3 USP11 RUNX1 USP1 CCL2 TK2 MPC2 AGPAT1 EXOSC4 CCM2L EIF2AK1 MAPK14 PLSCR1 UNC93B1 ERCC6 CX3CL1 HPSE ACTR5 HMGA2 NME4 ZMPSTE24 RNF168 FANCB SEC14L1 GTF2H2 DDX41 MLH1 CD2 RAE1 TWIST1 DNAJC3 FTO NHEJ1 MPG IL36R POLR2G OSM SAMHD1 RRP1B RPA1 GBP3 BCL2 HEG1 MUL1 POLR3C IL27 RNASE2 AGT NEIL2 CARD8 IFNA21 ADAM17 RNF111 DDX60 PYHIN1 RASGRP1 SPRTN LILRB2 CHRM2 INO80B IL21 NBN MUTYH HMHB1 PIAS1 UBE2I RAD51 SLC7A5 BRCC3 FANCE FCER1G GTF2H1 F3 ZMYND11 ERCC1 GTF2H4 RGCC FOSL1 PTAFR INO80C SMAD3 CD160 TLR2 TYROBP LIG4 RAD52 TOPBP1 APOBEC3G POLR2K FANCD2 UBA7 CCL11 OAS3 ELL PPM1B RCHY1 NPLOC4 HAVCR2 PELI1 FZD5 IL17F SDCBP GTF3C5 ATM TYMS EYA3 INO80D CD81 IFNL4 SMUG1 LY96 TRAF3IP2 NME3 MAP3K14 NELFCD KDM4A FGL2 HSPD1 COPS6 ACTR8 TRAF6 ELANE CDK9 PSMA2 CYP1A1 GBF1 POLR1H SULF1 ZP3 BRF2 HMGA1 PDE6G ORM1 USP15 HSPA1A UBE2L6 POLR3B PRKCQ MST1R HTRA1 EME2 FCN3 EXO1 SLFN13 RTEL1 AGBL4 TUSC2 CLPB ERCC8 CREB1 POLR2E IFIT1B MYB PAEP IRAK1 PTPN11 SEC61A1 TPT1 CXCL9 PLCG2 RFC2 USP10 TP53BP1 NUDT9 KDM4B CD207 P2RY2 AGBL5 HSP90AA1 GPX4 MRPL40 NFRKB MX1 IL6 LSM14A AAAS CD226 ATRIP DDB1 LGALS9 SUPT5H DTL GTF2F1 RMI2 IL17RA PPP5C PIAS4 MNDA SUMO1 BRCA2 WDR48 SKP2 CD274 IRF2 DNA2 TLR7 CEACAM20 PDIA3 PCNA MAVS SAA1 DAD1 POLR2B VWCE GTF2A2 ABCF3 ZBTB20 LURAP1 POLR2J IFIT3 ATR AK3 INS POLR2F SLAMF6 POLL IL26 TAF12 TFAM TLR5 PDE4D SPHK1 ZBP1 SRC IL12A POLD3 TOP3A CD40 RNASE6 OAS1 IFI44 NFATC4 SLC11A1 NFKB1 IFI6 NLRP12 SCRIB TERF2IP IL9 CHD1L HRAS POLQ EIF2AK2 IL2 EXOSC5 PARK7 CLEC5A THBS1 CD80 TAF13 MYD88 AIMP1 CHUK SSRP1 RPA2 PANX1 HGF NLRC5 IKBKB HCLS1 DCLRE1C BCL10 POLR2D HIF1A POLN TDP2 TXK MCRS1 IRGM BNIP3L ADCY6 POLR3D HMGB1 SEMA7A WNT5A SMARCA5 LBP OASL RIOK3 ERCC4 PML POLA2 CD200 EYA1 EIF2AK3 TSPAN32 IL12B CRLF2 UPF3B TMF1 RMI1 CCNH SERPINB7 ASCC3 FLNA NFAM1 MDC1 TGFB1 CASP8 IL1A PARP2 NFX1 AGO4 RAB7B CD34 ERCC3 MSH3 GTF2H3 LPL SIRT6 GPAM EIF2AK4 IL27RA PMS2 IFNLR1 SLX4 SAC3D1 RBX1 TRIM16 MICB CCT5 APOB HHLA2 POLH ABCE1 FOXP3 TBX21 DEFA3 RAD51B TRIM6 ARF1 HYAL1 DCLRE1B C3 C1QTNF3 TREM2 DGUOK IL16 CASP1 CD4 IL17RC USP7 SOD1 TRAF3 YJU2B ANKRD17 XPR1 CADM1 UBC RIGI RUVBL1 ISG15 CEBPB AP1S1 REV1 KPNA2 NLRP10 RNMT TIPIN ERCC5 RNASEL HYAL2 PARP1 EIF2A POLR2C CUL4B DTX3L IL17B UBB MNAT1 MAPK13 CCL8 F2RL1 XAB2 IKBKE TDP1 STAT3 JAK2 MCOLN2 COPS2 UMPS EREG IFNAR1 FANCM POLR3H PPP4R2 RNF216 NODAL CDK7 MGMT POLK XPC POLA1 DHX36 CCNO C1QBP MOV10 CHEK2 GDF2 TMED2 WNT3A SPON2 IFIH1 ARFGEF2 AQR RNF26 EPX PDE4B EYA2 HILPDA CSTF3 TCEA1 SYK TLR3 TDG ZDHHC11 RAD23A IL7 DCLRE1A PDE12 TRIM38 PPP4C RAD23B ZCCHC3 WNT11 ISY1 IL13 POM121 TRIM56 DRD2 EME1 BLM BST2 IL6ST PRF1 APEX1 ASCC1 POLR2H CXCL17 CTDP1 MMP12 UIMC1 CARD11 LYST TNF RAD9B PRPF19 PRKCZ ATG7 SULF2 CD276 CALR GPS1 POLM CCL3 SURF1 POLD2 LAMTOR5 RIPK2 TLR9 SPIDR FURIN IL15 BPIFA1 ITCH TRIM15 CDK12 CCL5 IL12RB2 CDK2 IL17D IL12RB1 CD36 IRAK3 IL18 ABL1 BTBD17 IKBKG ERCC2 INO80E RAD1 TP53 INO80 CREBZF JUN CLEC7A TSPAN6 ACD SCIMP EIF1B DDB2 EBI3 IFIT2 POLE UBE2B SUMO2 POLR2I GPSM3 MX2 POLD4 CCNA1 BIRC3 FAN1 TRIM32 IFNB1 TRAF2 ENO1 SASH3 RFC1 CD28 IL6R IFI27 CCNT1 TIGIT PRIM1 RPA3 XCL1 CD6 CHEK1 TAF1C REV3L POLR3K SLFN11 POU2AF1 TIRAP FLOT1 ADCYAP1 TNFRSF14 TRIM5 PNKP DCTN4 IFNL1 CD58 DGCR8 FCN1 RAD17 DDX17 YY1 CDK6 DDT XRCC3 IL17A GTF2H5 MLKL MAD2L2 TSG101 ZNF580 CRTAM RAD51AP1 RAD50 PIAS3 BCAP31 XRCC4 DHX58 CMPK2 CLEC4E RPS27A PAXIP1 IRF3 ZC3HAV1 ZNF830 CD46 KIR2DL4 POT1 MIF LIG1 APRT IL1R1 HERC2 PIBF1 CTNNB1 EGR1 POLR3F STX3 B2M P2RX7 AGPAT2 CD244 NEIL3 PTPRJ UNC13D SUMO3 FMR1 IFITM1 CD74 TRIM52 UCN SIGLEC16 GATA3 TINF2 TLR6 TRIM34 PARG GMPR2 COPS7A APOBEC3D CCL19 FPR1 PHB1 PF4 PTPRC CEBPG STAT6 BAP1 POLR3A IL36A G3BP1 RRM2B BRIP1 POLE2 LTB NLRP1 PLA2G10 HUS1 ARNT
Column: mmc5.xlsx-TableS5_univariate_COX-Characteristics

Genes (72): CCL16 HSD17B6 CDO1 PFKFB1 CDH17 PFKP PCP4L1 OTC SERPINC1 CYP4F3 NR1I3 SLC2A2 SYT13 APOM CPN1 AHSG WNK3 WIPF3 ETNK2 LAMC2 FETUB AGXT F13B ITIH1 SLC6A6 HJV ITIH3 ABCG5 SULT2A1 CA9 CHAD UCHL1 KNG1 SPP2 NAGS APOC2 SEL1L3 EFNA5 S100A11 F12 PROM1 LIMCH1 SLC34A2 SLC38A3 RTP3 SLC27A5 PAH C1QTNF1 APOC3 DAO OSMR IGSF23 COL16A1 HK2 APOH CYP7A1 SERPIND1 HSPB8 TPBG ENHO TMPRSS6 SLC6A1 ITGA3 GNMT PIPOX CXCL5 GPLD1 VCAN SHD MCHR1 MASP2 CYP2D6
Column: mmc9.xlsx-Table_S6_DE_genes_C1-Genes

Paper: PMC9731848
